Source: Rummagene, which extracts columns of genes from supplementary tables. Genes are given as human symbols even where the study used another organism, and not in the table's order.

Genes (11): ADORA2A, MMP9, TIMP2, MMP2, MT-CO2, TIMP1, CCL2, IL10, GAPDH, IL4, IL6
Column: ijms-22-09612.nxml--Primer_Target
Caption: amplification was performed using SYBR- green (Eurogentec Seraing, Belgium) and the corresponding rat primers (**Table 1**)  This is a table. Tables should be placed in the main text near to the first time they are citedGAPDHIL1βTNFαiNOSIL-6Caspase3CCL2IL10A3RA2aRTIMP1TIMP2IFNγCOX2MMP2MMP9Arg1IL12IL4

Paper: PMC8431751
